Source: Rummagene, which extracts columns of genes from supplementary tables. Genes are given as human symbols even where the study used another organism, and not in the table's order.

Genes (10): KRAS, CDK6, CCND1, CCND3, CDKN2B, CDK4, CCNE1, CDKN2A, EGFR, TP53
Column: main.nxml-Table_2-Gene

Paper: PMC11375314
